Gene lists read by software from the paper's tables and supplementary files (Rummagene). Names were converted to human gene symbols, whatever the organism studied; row order is not kept.

Genes (2333): AAK1 ABCA2 ABCA3 ABCB9 ABCC8 ABCC9 ABCG4 ABI2 ABR ACACA ACHE ACOT7 ACRV1 ACSL6 ACSS3 ACTG1 ACTL6B ACTN1 ACTN2 ACTN4 ACTR1A ACTR3 ACVR1B ACVR2A ADAM11 ADAM18 ADAM22 ADAM23 ADAM29 ADAM7 ADAMTS3 ADAMTS5 ADAMTS6 ADAMTSL3 ADARB1 ADARB2 ADCY1 ADCY10 ADCY2 ADCY8 ADCYAP1 ADCYAP1R1 ADD2 ADGRB2 ADGRB3 ADGRG2 ADGRL1 ADGRL2 ADGRL3 ADGRV1 ADNP ADORA1 ADRA1A ADRA2A ADRB1 ADRB3 ADRM1 AFF2 AFF3 AGAP1 AGAP2 AGPAT1 AGTR2 AHI1 AJAP1 AK5 AKAP11 AKAP5 AKAP6 AKAP7 AKAP9 AKT1 AKT3 ALDOA ALDOB ALK AMBN AMD1 AMER2 AMOT AMPH ANK1 ANK2 ANK3 ANKRD12 ANKRD17 ANKRD34C ANKRD50 ANKS1B ANO3 ANOS1 ANP32A ANP32B AP2M1 AP2S1 AP3B2 AP3S1 APBA1 APBA2 APBB2 APC APC2 APLP1 APLP2 APOL5 APP APPBP2 AQP4 AR ARF1 ARF3 ARF5 ARHGAP20 ARHGAP32 ARHGAP33 ARHGAP35 ARHGAP5 ARHGDIA ARHGEF11 ARHGEF12 ARHGEF4 ARHGEF7 ARHGEF9 ARID1A ARID2 ARID4A ARID4B ARK2C ARL3 ARL4C ARL6IP1 ARNT2 ARPC1A ARPC1B ARPC2 ARPC3 ARPC4 ARPC5 ARPC5L ARPP19 ARPP21 ARRDC3 ASB4 ASCL1 ASIC1 ASIC2 ASTN1 ASTN2 ATAT1 ATF2 ATMIN ATN1 ATP11A ATP1A2 ATP1A3 ATP1B1 ATP1B2 ATP2A2 ATP2B1 ATP2B2 ATP2B3 ATP5PB ATP6AP1 ATP6V0A1 ATP6V0B ATP6V0C ATP6V0D1 ATP6V1A ATP6V1B2 ATP6V1F ATP6V1G2 ATP8A1 ATP8A2 ATRNL1 ATRX ATXN1 ATXN10 AUTS2 AZIN1 B3GALT2 B3GAT1 B4GALNT1 B4GALT6 BAALC BACH2 BAD BAG6 BAIAP2 BAIAP3 BANF1 BAP1 BASP1 BAZ2B BBLN BCAN BCAP31 BCAS2 BCHE BCL11A BCL11B BCL7A BCL7B BCLAF1 BDNF BEAN1 BEND6 BEX1 BHLHE40 BICD1 BICD2 BICRAL BMERB1 BMI1 BMP7 BMPR1A BMPR2 BPTF BRD1 BRD2 BRD3 BRINP1 BRINP2 BRINP3 BRSK2 BSG BSN BTBD2 BTBD3 BTG1 BUB3 BUD31 BZW1 C11orf58 C14orf132 C1QL1 C1orf21 CA1 CA10 CA11 CA14 CA4 CAB39 CABP1 CABYR CACNA1A CACNA1B CACNA1C CACNA1D CACNA1E CACNA1G CACNA1I CACNA2D1 CACNA2D2 CACNA2D3 CACNB1 CACNB2 CACNB3 CACNB4 CACNG2 CACNG3 CACNG4 CADM1 CADM2 CADM3 CADM4 CADPS CALB1 CALB2 CALCA CALCR CALM1 CALM2 CALM3 CALY CAMK1G CAMK2A CAMK2B CAMK2G CAMK2N1 CAMK2N2 CAMK4 CAMKK2 CAMKV CAMSAP1 CAMSAP2 CAMTA1 CAND1 CAP1 CAP2 CAPNS1 CAPZB CARTPT CASK CBLN1 CBLN4 CBX1 CBX3 CBX4 CBX6 CCDC181 CCDC6 CCK CCKBR CCN3 CCNA1 CCND2 CCNG2 CCNT2 CCT2 CCT5 CCT6A CD200 CD81 CDC123 CDC34 CDC37 CDC42 CDH10 CDH11 CDH12 CDH13 CDH18 CDH19 CDH2 CDH20 CDH4 CDH6 CDH7 CDH8 CDK14 CDK16 CDK19 CDK20 CDK5R1 CDK6 CDKL2 CDKN1B CDKN2D CDO1 CELF2 CELF3 CELF4 CELSR2 CELSR3 CEND1 CEP170 CEP350 CEP68 CERS6 CETN1 CFHR4 CFL1 CGA CHAD CHD3 CHD4 CHD5 CHD7 CHD9 CHGA CHGB CHL1 CHRD CHRDL1 CHRM2 CHRM3 CHRM5 CHRNA3 CHRNA4 CHRNA7 CHRNA9 CHRNB3 CHST1 CIC CIMIP4 CITED1 CKMT1B CLASP1 CLASP2 CLCN4 CLDN10 CLDN18 CLIC1 CLIP2 CLIP3 CLOCK CLPTM1 CLSTN2 CLSTN3 CLTA CLTB CLTC CLUL1 CNGA3 CNGB1 CNGB3 CNIH3 CNKSR2 CNMD CNNM1 CNNM2 CNOT3 CNOT4 CNR1 CNTFR CNTN1 CNTN2 CNTN4 CNTN6 CNTNAP1 CNTNAP2 COL4A3 COL4A4 COL4A6 COL8A1 COL9A1 COL9A2 COLGALT2 COPE COPS3 COPS5 CORO2B COX8A CPE CPEB1 CPEB2 CPEB4 CPLX2 CPNE6 CPNE8 CPSF1 CRABP1 CREB1 CREB5 CREBBP CRH CRHBP CRHR1 CRISP1 CRMP1 CRTAC1 CRYBA2 CSE1L CSMD1 CSMD3 CSN2 CSNK1A1 CSNK1D CSNK1E CSNK1G2 CSNK2B CSPG5 CSRNP2 CSRNP3 CTBP1 CTBP2 CTCF CTDSPL2 CTIF CTNNA2 CTNNA3 CTNND2 CUL1 CUL2 CUX2 CX3CL1 CXXC4 CYFIP2 CYLC1 CYLC2 CYP26A1 CYP26B1 CYP2A6 CYP2A7 CYP2C8 CYP2C9 CYP2E1 CYP3A43 CYP46A1 CYRIA DAAM2 DAB1 DACH1 DAPK1 DBN1 DBP DCBLD2 DCC DCHS2 DCLK1 DCLK2 DCP2 DCT DCTN1 DCUN1D1 DCUN1D4 DCX DDT DDX1 DDX25 DDX3X DDX5 DEK DENND5A DGKB DGKG DGKI DGKZ DHX15 DICER1 DIO2 DIP2C DIRAS2 DISC1 DKK2 DLC1 DLG2 DLG3 DLG4 DLG5 DLGAP1 DLGAP2 DLGAP4 DLL1 DLL3 DLX1 DLX2 DLX5 DMD DMTN DMXL2 DNAH7 DNAJA1 DNAJB5 DNAJB6 DNAJC6 DNER DNM1 DNM3 DOC2A DOCK3 DOCK4 DOCK9 DOK5 DOK6 DPF1 DPF3 DPM1 DPP10 DPP6 DPYSL2 DPYSL3 DPYSL4 DPYSL5 DR1 DRAP1 DRD1 DRD2 DRD5 DRP2 DSCAM DSCAML1 DST DSTYK DTNA DTNB DTX3 DUSP1 DUSP5 DUSP6 DUSP8 DYNC1I1 DYNLL1 DYRK1A DZIP1 E2F3 EBF3 ECEL1 EDA EDDM3A EDIL3 EDN3 EDNRB EED EFCC1 EFHC2 EFHD1 EFHD2 EFNA3 EFNB2 EFNB3 EGR3 EGR4 EIF1AX EIF4A1 EIF4E EIF4ENIF1 EIF5 EIF6 ELAVL2 ELAVL3 ELAVL4 ELF2 ELK1 ELMO1 ELMOD1 ELOC ELOVL2 ELOVL4 EMX1 EMX2 EN2 ENAH ENC1 ENO1 ENO2 ENOX1 ENSA ENTPD3 ENTREP2 EP300 EPB41L1 EPB41L3 EPB41L4B EPC2 EPCIP EPHA3 EPHA4 EPHA5 EPHA7 EPHB1 EPHB2 EPHB3 EPN2 EPPIN ERBB3 ERBB4 ERBIN ERC1 ERC2 ERICH3 ESR1 ESR2 ESRRG ETF1 ETFA ETNPPL ETS2 ETV1 ETV5 EXTL3 EYA1 EYA4 FABP7 FAIM2 FAM110B FAM131A FAM131B FAM13B FAM13C FAM169A FAM184A FAM193A FAM32A FAM89B FARP1 FASN FAT3 FBN2 FBXL14 FBXL2 FBXL7 FBXO11 FBXO21 FBXW11 FBXW7 FETUB FEV FEZ1 FEZF2 FGD1 FGF1 FGF12 FGF13 FGF14 FGF5 FGF7 FGF9 FGFR2 FGFR3 FHL5 FHOD3 FIBP FIGN FKBP1A FKBP1B FKBP8 FLNA FLRT1 FLRT2 FLRT3 FLT1 FMN2 FMR1 FNBP1 FNDC3A FNDC4 FNDC5 FOLH1 FOS FOXA1 FOXA2 FOXD3 FOXF2 FOXG1 FOXJ2 FOXJ3 FOXN3 FOXP1 FRAS1 FRMD4A FRMPD1 FRMPD4 FRY FSCN1 FSD1 FSHR FSTL4 FUT9 FXR2 FXYD7 FYN FZD4 G3BP2 GAB1 GABBR1 GABBR2 GABRA1 GABRA2 GABRA3 GABRA4 GABRA5 GABRB1 GABRB2 GABRB3 GABRD GABRG2 GABRG3 GABRR1 GAD1 GAD2 GALNT13 GALNT16 GAP43 GAPDH GARNL3 GARRE1 GAS7 GATAD2B GDAP1L1 GDF10 GDF6 GDI1 GET3 GFAP GFPT2 GFRA2 GFRA4 GHRHR GHSR GLO1 GLRA1 GLRA2 GLRA3 GLRB GLS GLS2 GLYAT GMFB GNAI1 GNAI3 GNAL GNAO1 GNAQ GNAS GNAZ GNB1 GNB2 GNB5 GNG13 GNG3 GNG4 GNRHR GOLGA8A GP2 GP5 GPC5 GPI GPLD1 GPM6A GPM6B GPR12 GPR137C GPR162 GPR17 GPR176 GPR22 GPR50 GPR52 GPR6 GPR85 GPR88 GPRASP1 GPRC5B GPS1 GRAMD1B GRB10 GREB1 GRIA1 GRIA2 GRIA3 GRIA4 GRID1 GRIK1 GRIK2 GRIK3 GRIK5 GRIN1 GRIN2A GRIN2B GRINA GRK3 GRM1 GRM2 GRM3 GRM5 GRM6 GRM7 GRM8 GRP GSE1 GSK3A GSK3B GSTA4 GSTM5 GTF3C1 GUCA1A GUCY1A1 GUCY1A2 GUCY1B1 H1-10 H2AZ1 H2AZ2 H3-3B HABP2 HAO1 HAP1 HAPLN1 HAT1 HCN4 HCRTR2 HDAC2 HDAC4 HDGFL3 HECTD2 HECW1 HELZ HERC1 HERC2 HEY1 HGS HIC2 HIF1A HIF3A HIP1 HIPK1 HIPK2 HIVEP2 HLA-B HLA-C HLA-E HLA-F HLA-G HLF HLTF HMG20A HMGA1 HMGA2 HMGB2 HMGCLL1 HMGCR HMGN2 HMGXB4 HNRNPA2B1 HNRNPA3 HNRNPC HNRNPD HNRNPDL HNRNPH3 HNRNPK HNRNPR HNRNPU HNRNPUL1 HOMER3 HOXB8 HOXC11 HOXD1 HOXD3 HOXD4 HOXD9 HPCA HPCAL1 HPCAL4 HPRT1 HRG HRH3 HRK HS3ST2 HS6ST3 HSF2 HSP90AA1 HSPA12A HSPE1 HTR1A HTR1E HTR2A HTR2C HTR3A HTR5A HTR6 HTR7 ICA1 ICAM5 ID2 ID4 IDH3G IDS IER2 IFNA10 IFNA14 IFNA16 IFNA5 IFNGR2 IFT25 IGF1 IGF1R IGSF21 IGSF3 IL17A IL1RAPL1 IL1RAPL2 INA INPP5A INSIG1 INSM1 IP6K1 IPO9 IQSEC3 IRS1 IRS2 ISL1 ITGB8 ITPKA ITPR1 ITSN1 IVNS1ABP JAG2 JAKMIP2 JARID2 JOSD1 JPH3 JUN JUNB JUND KALRN KANK1 KAT6A KAT6B KAZN KBTBD2 KCNA1 KCNA4 KCNA5 KCNA6 KCNAB1 KCNAB2 KCNB1 KCNB2 KCNC1 KCNC3 KCNC4 KCND2 KCND3 KCNF1 KCNH2 KCNH7 KCNIP1 KCNIP2 KCNIP4 KCNJ1 KCNJ10 KCNJ12 KCNJ3 KCNJ4 KCNJ6 KCNJ9 KCNK1 KCNK10 KCNK12 KCNK2 KCNK3 KCNMA1 KCNMB2 KCNMB4 KCNN3 KCNQ2 KCNQ3 KCNS1 KCNS3 KCNV1 KCNV2 KCTD16 KDM4B KDM6B KHDRBS1 KHDRBS2 KHDRBS3 KIAA0232 KIAA0319 KIAA0408 KIAA1549L KIDINS220 KIF1A KIF1B KIF21B KIF2A KIF3A KIF3C KIF5A KIF5C KIRREL3 KIT KLC1 KLF12 KLF6 KLF7 KLHDC3 KLHDC8A KLHL1 KLHL3 KLHL35 KLHL4 KMT2A KMT5B KPNA2 KPNA3 KPNB1 KRAS KRT35 KRT38 KYAT1 L1CAM LALBA LAMP5 LARGE1 LARP1 LBR LDB2 LDHA LDLRAD4 LDOC1 LEF1 LEFTY1 LEMD3 LGI1 LGR5 LHCGR LHX1 LHX2 LIMCH1 LITAF LMO3 LMO4 LRCH2 LRFN5 LRP12 LRP1B LRP2 LRP4 LRP6 LRP8 LRRC3B LRRC4 LRRC49 LRRC4C LRRC8B LRRN1 LRRN2 LRRN3 LRRTM2 LRRTM4 LSAMP LSM14A LSM3 LSM4 LSM5 LSM7 LUZP2 LY6H LYPD1 LYST LZTS1 LZTS3 MAB21L1 MAB21L2 MACF1 MACROH2A1 MADCAM1 MADD MAGEA10 MAGEL2 MAGI1 MAGI2 MAGI3 MAGOH MAML1 MAMLD1 MAP1A MAP1B MAP1S MAP2 MAP2K1 MAP2K2 MAP2K4 MAP3K10 MAP3K12 MAP3K5 MAP3K7 MAP3K9 MAP4K4 MAP6 MAP7D1 MAPK1 MAPK10 MAPK11 MAPK4 MAPK6 MAPK8 MAPK8IP1 MAPK8IP2 MAPK9 MAPRE1 MAPRE2 MAPRE3 MAPT MARCHF7 MARCKS MARCKSL1 MARK1 MARK3 MARK4 MASP1 MATR3 MAZ MBNL1 MBNL2 MBOAT2 MBOAT7 MBP MC2R MCF2 MCF2L MCHR1 MCL1 MDGA1 MECP2 MED13 MED13L MEF2C MEF2D MEGF10 MEIS1 MEIS2 MEOX2 MFAP3L MGAT4B MGAT4C MICU2 MIER1 MIF MINK1 MKX MLANA MLF2 MLLT11 MLLT3 MMADHC MMD MMP16 MMP24 MNT MOB4 MOBP MOG MOXD1 MPDZ MPP2 MPP3 MPPED1 MPPED2 MRFAP1L1 MRPL3 MSH2 MSI1 MSL1 MSX1 MSX2 MT3 MTA1 MTCH1 MTCL1 MTF2 MTMR4 MTMR7 MTMR8 MTMR9 MTPN MTSS1 MTSS2 MTUS1 MTUS2 MUSK MVB12B MXD4 MYBPC1 MYCBP2 MYCN MYEF2 MYH10 MYO15A MYO16 MYO5A MYOD1 MYRF MYRIP MYT1 MYT1L N4BP2L1 NAA11 NAB1 NAB2 NACAD NALF1 NALF2 NAP1L2 NAP1L3 NAPA NAV1 NAV2 NAV3 NBEA NCALD NCAM1 NCAM2 NCAN NCDN NCOA1 NCOA2 NCOA3 NCOA6 NCOR1 NDEL1 NDP NDRG4 NDST3 NDST4 NDUFS8 NEBL NECTIN3 NEDD4L NEDD8 NEFH NEFL NEFM NEGR1 NELL1 NELL2 NETO1 NEURL1 NEUROD1 NEUROD2 NEUROD6 NEUROG2 NEXMIF NF1 NFASC NFAT5 NFIB NFIX NHLH1 NHLH2 NHS NIPBL NIPSNAP2 NKAIN1 NKAIN2 NKX2-2 NKX3-2 NLGN1 NLGN4Y NLK NMBR NME2 NME5 NMNAT2 NMT2 NNAT NODAL NOL4 NONO NOP10 NOS1 NOS1AP NOVA1 NOVA2 NOX1 NPAS2 NPAS3 NPAS4 NPEPPS NPTX1 NPTX2 NPTXR NPY NPY1R NPY2R NPY5R NR0B1 NR1D1 NR2E1 NR2F1 NR3C1 NR3C2 NR4A2 NR4A3 NR5A2 NRCAM NREP NRG1 NRG2 NRIP1 NRIP3 NRK NRN1 NRP1 NRP2 NRSN2 NRXN1 NRXN2 NRXN3 NSFL1C NSG1 NSG2 NSMF NTF3 NTNG1 NTRK2 NTRK3 NTSR2 NUAK1 NUDT11 NUP153 NXPE4 NXPH1 OAZ1 OCA2 ODF1 OGDHL OGT OLFM1 OLFM3 OLIG2 OMG ONECUT2 OPA1 OPCML OPN1SW OPRK1 OPRPN OR12D3 OR1A1 OR2B2 OR2F2 OR2W1 OR3A1 OR52A1 OR7A5 OSBPL8 OTUB1 OTUD4 OTX2 P4HB PABPN1 PACRG PAFAH1B1 PAIP1 PAK3 PAK5 PALM PAPOLA PAPPA PAPPA2 PARK7 PARM1 PAX2 PAX3 PAX4 PAX6 PAX7 PBX1 PBX3 PCBP1 PCBP3 PCDH10 PCDH11X PCDH11Y PCDH17 PCDH19 PCDH7 PCDH8 PCDH9 PCDHA1 PCDHA10 PCDHA11 PCDHA12 PCDHA13 PCDHA2 PCDHA3 PCDHA4 PCDHA6 PCDHA7 PCDHA8 PCDHA9 PCDHAC1 PCDHAC2 PCDHB11 PCDHB4 PCDHB6 PCDHGC3 PCGF2 PCGF3 PCLO PCMT1 PCNA PCNX2 PCP4 PCSK1 PCSK1N PCSK2 PCSK6 PCYT1B PDCD10 PDE10A PDE11A PDE1A PDE1B PDE1C PDE2A PDE4A PDE4B PDE4D PDE8B PDGFRA PDIA2 PDS5B PDYN PDZD2 PDZRN4 PEF1 PEG10 PEG3 PENK PEX5L PFDN2 PFKP PFN1 PFN2 PGAM1 PGAP1 PGBD5 PGK1 PGM2L1 PHC2 PHF12 PHF2 PHF24 PHF3 PHLDB1 PHLPP1 PHLPP2 PHOX2B PHYHIP PHYHIPL PI15 PI4KA PIEZO2 PIK3R1 PIK3R3 PIP4K2B PIP5K1B PIP5K1C PITPNA PITPNB PJA2 PKD1 PKIA PKM PKN1 PKNOX2 PKP4 PLA2G6 PLCB1 PLCB4 PLCH1 PLCL1 PLCXD3 PLD3 PLD5 PLK2 PLLP PLP1 PLPPR1 PLPPR2 PLPPR4 PLPPR5 PLXNA2 PLXNC1 PMP2 PNMA2 PNMA8A PNN POGZ POLR2A POLR2B POLR2E POLR2K POMP POR POU3F1 POU3F2 POU3F4 POU4F1 POU4F2 POU6F1 POU6F2 PPARGC1A PPEF1 PPFIA2 PPFIA3 PPFIA4 PPIB PPM1B PPM1D PPM1E PPME1 PPP1CA PPP1CB PPP1CC PPP1R10 PPP1R12A PPP1R15A PPP1R17 PPP1R1A PPP1R9A PPP2CA PPP2R1A PPP2R2A PPP2R2B PPP2R2C PPP2R3A PPP2R5B PPP2R5C PPP2R5E PPP3CA PPP3CB PPP3R1 PPP4C PPP6C PRCC PRDM2 PRDM8 PRDX1 PREX1 PRKACB PRKAR1A PRKAR1B PRKAR2B PRKCA PRKCB PRKCE PRKCG PRKCI PRKCZ PRKD1 PRKG1 PRKN PRL PRLR PRMT8 PROX1 PRRX1 PRSS12 PRSS3 PRUNE2 PSD PSD2 PSD3 PSIP1 PSMA1 PSMA2 PSMA3 PSMA4 PSMA5 PSMA6 PSMA7 PSMB1 PSMB3 PSMB4 PSMB6 PSMB7 PSMC1 PSMC2 PSMC3 PSMC4 PSMC5 PSMC6 PSMD1 PSMD10 PSMD11 PSMD12 PSMD13 PSMD14 PSMD2 PSMD3 PSMD4 PSMD6 PSMD8 PSME4 PTBP1 PTBP2 PTCH1 PTCH2 PTEN PTGER3 PTGES3 PTH2R PTHLH PTMA PTN PTOV1 PTP4A2 PTPRB PTPRD PTPRK PTPRN PTPRN2 PTPRO PTPRR PTPRT PTPRU PTPRZ1 PTS PUF60 PUM1 PUM2 PURA PURB PURG QKI R3HDM1 RAB11A RAB11FIP2 RAB14 RAB15 RAB1A RAB21 RAB26 RAB33A RAB39B RAB3A RAB3B RAB5C RAB5IF RAB6A RAB6B RAB9B RABAC1 RABGAP1 RABGAP1L RAC1 RAD21 RAD23B RAI2 RALGAPA1 RALGPS1 RALY RALYL RAN RANBP9 RAP1B RAP1GAP RAP1GDS1 RAP2A RAPGEF2 RAPGEF4 RAPGEF5 RAPGEFL1 RARB RASGRF1 RASL10A RASL11B RB1CC1 RBFOX1 RBFOX2 RBM10 RBM39 RBM5 RBM8A RBMS3 RBP4 RBX1 RCAN2 RCHY1 RCN2 RCVRN REEP1 REEP2 RELA RELN RERE RET REV3L RFPL2 RFPL3 RFX3 RFX4 RGS11 RGS17 RGS4 RGS6 RGS7 RHAG RHBDL1 RHO RHOA RHOT1 RIC3 RICTOR RIMBP2 RIMKLA RIMS1 RIMS2 RIMS3 RIMS4 RIT2 RLF RNF11 RNF111 RNF139 RNF144A RNF19B RNF38 RNF4 RNF41 RNF44 RNFT2 RO60 ROBO1 ROBO2 ROCK2 RORB RPH3A RPRM RPS6KA2 RPS6KA3 RPS6KA5 RPS6KA6 RRH RS1 RSBN1 RSRC2 RTF1 RTN1 RTN2 RTN3 RTN4 RUFY3 RUNDC3A RUNDC3B RUNX1 RUNX1T1 RUNX2 RXRB RXRG RYBP RYR2 RYR3 SACS SALL1 SALL2 SALL3 SAMD14 SASH1 SATB1 SATB2 SCAF8 SCAMP1 SCAMP5 SCAPER SCD5 SCG2 SCG3 SCG5 SCHIP1 SCN10A SCN11A SCN1A SCN2A SCN2B SCN3A SCN3B SCN4B SCN8A SCRG1 SCRN1 SCTR SEC61G SECISBP2L SEMA3A SEMA4C SEMA4F SEMA4G SEMA5A SEMA6A SEMA6D SEPTIN11 SEPTIN3 SEPTIN4 SEPTIN5 SEPTIN7 SERPINI1 SERTAD2 SET SETBP1 SEZ6L SEZ6L2 SF3A2 SFPQ SFRP1 SFSWAP SFTPC SGCD SGIP1 SGSM2 SH3BGRL3 SH3GL2 SH3GL3 SH3GLB2 SH3TC2 SHANK2 SHC2 SHC3 SHISAL1 SHOC2 SHOX SHOX2 SHROOM2 SIAH1 SIGLEC6 SIN3B SIPA1L1 SIRT1 SIX3 SIX6 SLBP SLC12A5 SLC17A1 SLC17A6 SLC17A7 SLC1A1 SLC1A2 SLC1A6 SLC22A13 SLC22A17 SLC23A2 SLC24A2 SLC24A3 SLC24A4 SLC25A22 SLC25A27 SLC25A36 SLC26A4 SLC2A13 SLC30A3 SLC32A1 SLC34A1 SLC35F1 SLC38A1 SLC3A1 SLC45A2 SLC4A3 SLC4A4 SLC4A8 SLC60A1 SLC6A1 SLC6A12 SLC6A15 SLC6A2 SLC6A5 SLC7A9 SLC8A1 SLC8A2 SLC9A6 SLCO1A2 SLCO1C1 SLCO5A1 SLIT1 SLIT2 SLIT3 SLITRK1 SLITRK2 SLITRK3 SLITRK4 SLITRK5 SMAD3 SMAD6 SMAD7 SMARCA1 SMARCA2 SMARCA4 SMARCA5 SMARCC2 SMARCD1 SMC3 SMCP SMPD3 SNAP25 SNAP91 SNCA SNCAIP SNCB SNN SNPH SNRPB SNRPD3 SNRPE SNRPF SNRPG SNRPN SNTG1 SNX27 SOBP SOCS5 SON SORBS2 SORCS1 SORCS3 SOX1 SOX10 SOX11 SOX2 SOX21 SOX3 SOX4 SOX5 SOX6 SOX9 SP3 SP4 SPAG6 SPAG9 SPAM1 SPAST SPATA2 SPEN SPIN1 SPINT3 SPOCK1 SPOCK2 SPOCK3 SPON1 SPRED1 SPRED2 SPRY2 SPTAN1 SPTB SPTBN2 SPTBN4 SRC SRCIN1 SRGAP1 SRGAP3 SRP9 SRPK2 SRRM4 SRSF1 SRSF10 SRSF11 SRSF2 SRSF3 SRSF5 SRSF9 SS18L1 SSBP2 SSNA1 SST SSTR1 SSTR2 SSX2IP ST18 ST6GAL2 ST6GALNAC5 ST8SIA1 ST8SIA2 ST8SIA3 ST8SIA5 STAG1 STAG2 STARD13 STC1 STC2 STK24 STK25 STK32B STK39 STMN2 STMN4 STOML1 STRAP STRN3 STRN4 STS STUM STX16 STX1A STX6 STXBP1 STXBP5L STXBP6 SUB1 SULT4A1 SUMO1 SUMO3 SUSD4 SUZ12 SV2A SV2B SV2C SYCP1 SYN1 SYN2 SYN3 SYNCRIP SYNDIG1 SYNE1 SYNGR3 SYNJ1 SYNJ2 SYT1 SYT11 SYT13 SYT17 SYT4 SYT5 SYT7 TAAR2 TAC1 TACC1 TACC2 TAF4 TAFA5 TAGLN2 TAGLN3 TAL1 TAPBP TARDBP TAS2R16 TBC1D30 TBC1D9 TBCA TBCB TBL1XR1 TBR1 TBX1 TBX5 TCAF1 TCF12 TCF4 TCP1 TDG TEAD1 TENM2 TENM4 TENT4A TERF2IP TEX15 TGFA TGFB2 TGM4 THRA THRB THSD7A THY1 TIAM1 TIMP1 TKT TLE1 TLE4 TLE5 TLK1 TLK2 TLL2 TLN2 TMCC1 TMCC2 TMEFF1 TMEM121B TMEM132B TMEM147 TMEM151B TMEM163 TMEM35A TMEM47 TMEM59L TMSB10 TMSB15A TNIK TNKS TNRC6B TOGARAM1 TOP1 TOP2B TOPBP1 TOPORS TOX TOX3 TP53INP2 TPBG TPI1 TPPP TRA2B TRAPPC8 TRH TRHDE TRIB2 TRIL TRIM10 TRIM2 TRIM23 TRIM28 TRIM3 TRIM33 TRIM36 TRIM37 TRIM48 TRIM9 TRIO TRIP12 TRMT9B TRO TRPA1 TRPC3 TRPC6 TRPC7 TRPM1 TRPM3 TRPS1 TSC1 TSC22D2 TSHB TSHZ2 TSPAN5 TSPAN7 TSPO TSPOAP1 TSPYL2 TTC3 TTC9 TTLL7 TTPA TTYH1 TUB TUBA1B TUBA1C TUBB TUBB2A TUBB2B TUBB3 TUBB4A TUBB4B TULP4 TUSC3 TUT4 TXN TXNDC9 TYRO3 TYRP1 UBA1 UBA2 UBE2A UBE2D2 UBE2D3 UBE2E3 UBE2G1 UBE2I UBE2M UBE2N UBE2S UBE2V2 UBE3A UBL3 UBQLN2 UBR5 UBXN7 UCHL1 UCHL3 UFD1 UGT8 ULK1 ULK2 UNC13A UNC5C UPF1 UQCRC1 USP1 USP11 USP12 USP14 USP22 USP33 USP46 USP6 USP7 USP9X UST VAMP2 VANGL2 VASH1 VAT1L VBP1 VEZF1 VGF VGLL4 VIP VIPR2 VLDLR VN1R1 VSNL1 VSTM2A VXN WAC WASF1 WASF3 WDFY3 WDR1 WDR47 WFDC1 WIF1 WNK1 WNT10B WNT2 WNT2B WSB1 WSB2 WSCD1 WSCD2 WTAP XPO1 XRCC5 XYLT1 YKT6 YTHDF2 YTHDF3 YWHAB YWHAE YWHAG YWHAH YWHAQ YWHAZ YY1 ZBTB18 ZBTB20 ZBTB4 ZBTB7A ZC3H11A ZC3H15 ZCCHC12 ZCCHC14 ZDHHC17 ZFHX4 ZFP91 ZFPM2 ZFYVE9 ZIC1 ZIC2 ZIC3 ZIC4 ZIM2 ZMAT4 ZMIZ1 ZMYM2 ZMYM4 ZMYND11 ZNF148 ZNF207 ZNF217 ZNF236 ZNF281 ZNF287 ZNF292 ZNF365 ZNF385D ZNF423 ZNF532 ZNF536 ZNF609 ZNF711 ZNF804A ZNF821 ZNHIT1 ZNRF1 ZYX ZZZ3
Column: 12264_2021_770_MOESM6_ESM.xls-EWML-Unnamed_3
Caption: Supplementary file 6 (XLS 655 KB)

Paper: PMC8783018 (part 7 of 9)
